Paper: PMC3849178
Source: Rummagene, which extracts columns of genes from supplementary tables. Genes are given as human symbols even where the study used another organism, and not in the table's order.

Column: 1752-0509-7-93-S2.xlsx-AP1_8-mer-spamo-res-summary-Unnamed_1
Caption: observed a higher number of peaks in response to LPS stimulation as compared with WKY.LCrgn**2**  Additional file 2: Table S2SpaMo inferred protein-protein interaction using CRE motif: Spaced motif analysis resulted in 92 transfac TF matrices were predicted to be significantly enriched with CRE 8-mer AP-1 motif. 92 Transfac IDs mapped to 66 unique TF out of which 36 (54%) were known interacting partners of AP-1 complex  Click here for file
Genes (39): ALX4, AR, ATF6, CEBPA, CREB1, CUX1, ETS1, ETV4, GATA2, GATA3, GATA6, HNF1A, HNF4A, HSF1, LEF1, LMO2, MAF, MEF2A, MYB, MYOD1, NKX6-1, NKX6-2, NR1I2, PATZ1, PITX2, POU2F1, PRRX2, RORA, SF1, SOX5, SOX9, SRF, STAT6, TCF3, TLX2, TTF1, VDR, YY1, ZEB1

Column: 1752-0509-7-93-S1.xlsx-AP1_d-spamo-res-summary-Unnamed_1
Caption: higher number of peaks in response to LPS stimulation as compared with WKY.LCrgn2 (Figure **1**)  Additional file 1: Table S1SpaMo inferred protein-protein interaction using TRE motif: Spaced motif analysis resulted in 170 transfac TF matrices were predicted to be significantly enriched with TRE 7-mer AP-1 motif. A TF can have multiple binding sites which is represented by multiple Transfac matrix IDs. 170 Transfac IDs mapped to 108 unique TF out of which 54 were known interacting partners of AP-1 complex  Click here for file
Genes (69): CBX5, CDX2, CEBPA, CREB1, CUX1, E2F1, EBF1, EGR2, EGR4, ELF1, ELK1, ETS1, ETV4, FOXA2, FOXD3, GATA1, GATA2, GATA3, GATA4, GATA6, HNF1A, HNF4A, HOXA3, IRF1, KLF4, LEF1, LHX3, MEF2A, MYB, MYOD1, MZF1, NFE2L1, NKX2-2, NKX2-5, PAX2, PAX4, POU1F1, PPARG, RFX1, RORA, RUNX1, RUNX2, SF1, SOAT1, SOX5, SP1, SPI1, SPZ1, SRY, STAT1, STAT3, STAT4, STAT5A, STAT6, TCF12, TCF3, TCF4, TFAP2A, TFAP4, TP53, TTF1, USF2, VDR, ZBTB14, ZBTB6, ZEB1, ZIC1, ZIC3, ZNF143

Column: 1752-0509-7-93-S4.docx-0-Transcription_Factors
Caption: The CRE motif is the preferred motif for ATF homo and hetero dimers (Figure **4**)  Additional file 4: Table S4This table summarises the results obtained by performing literature search for experimentally validated protein-protein interactions using Protein Interaction information Extraction (PIE) search (Kim et al., 2012) followed by manual curation of these data  Click here for file
Genes (14): CEBPA, CREB1, ETS1, GATA2, HNF4A, JUN, MAF, MYB, NR1I2, SF1, TCF3, VDR, YY1, ZEB1

Column: 1752-0509-7-93-S8.xlsx-Sheet1-Unnamed_1
Caption: respect to the basal state. At 5% false discovery rate (FDR), 7,510, 11,617 and 9,**8**  Additional file 8: Table S8Over-representation analysis of the genes obtained after ChIP-seq gene expression integration with CRE motif. This table summarises the results obtained after performing Fisher’s exact test for gene-sets obtained by considering CRE motifs against the significantly differentially up-regulated set of transcripts in WKY and its congenic. NS: Not significant at P-value < 0.05  Click here for file
Genes (13): CEBPA, CREB1, GATA2, HNF4A, JUN, MAF, MYB, MYOD1, NR1I2, SF1, TCF3, TF, YY1

Column: 1752-0509-7-93.nxml--Unnamed_1
Caption: discovery rate (FDR), 7,510, 11,617 and 9,808 genes were differentially expressed in WKY at **2**  Over-representation analysis for the genes significantly associated after integration with genes that are differentially regulated during LPS stimulationControl v 4 hrsTFGATA2MYODMAFT3RE2AAP1CEBPAAP3CREB
Genes (8): CEBPA, CREB1, GATA2, JUN, MAF, MYOD1, TCF3, TF
